Source: Rummagene, which extracts columns of genes from supplementary tables. Genes are given as human symbols even where the study used another organism, and not in the table's order.

Genes (8): ARID1A EGFR ERBB2 FGFR2 KRAS RET SMAD4 TP53
Column: 10147_2025_Article_2761.nxml-Table_1-Unnamed_0; 10147_2025_Article_2761.nxml-Table_2-Target

Paper: PMC12122590
